Gene lists read by software from the paper's tables and supplementary files (Rummagene). Names were converted to human gene symbols, whatever the organism studied; row order is not kept.

Genes (15): CKB, ERRFI1, FRG2C, GADD45A, H2AX, H3-3B, HBA1, HSPA1B, KHDC1L, MT-ND6, PRDX4, SLC38A2, SLC7A5, TRA2A, ZFP36
Column: 41467_2021_23758_MOESM6_ESM.xlsx-DEG_Epi-Supplementary_Data_3_sheet1_4; 41467_2021_23758_MOESM6_ESM.xlsx-DEG_Epi-Unnamed_7
Caption: Supplementary Data 3

Genes (18): AKAP12, ARL6IP1, ASPH, BRDT, CHI3L2, CKB, CST1, CST3, EIF2S2, FGB, FTL, MT1X, MT2A, NAP1L1, NQO1, PHGDH, UBE2C, UBE2S
Column: 41467_2021_23758_MOESM6_ESM.xlsx-DEG_Hypo-Supplementary_Data_3_sheet2_4; 41467_2021_23758_MOESM6_ESM.xlsx-DEG_Hypo-Unnamed_7
Caption: Supplementary Data 3

Genes (9): AKR1B1, CAV1, CCNE1, IGF2, KRT7, MEST, MT-CO3, PEG10, PHLDA2
Column: 41467_2021_23758_MOESM6_ESM.xlsx-DEG_CTB-Supplementary_Data_3_sheet3_4; 41467_2021_23758_MOESM6_ESM.xlsx-DEG_CTB-Unnamed_7
Caption: Supplementary Data 3

Genes (635): ACAT2, ACOT13, ACSL3, ACTG1, ACTR2, ACTR6, ADA, ADAP2, ADH5, ADSS2, AGL, AGO2, AHR, AIF1L, AIMP1, AKAP17A, AKAP8, AKR1B1, ANP32A, ANP32B, ANP32E, ANXA1, ANXA5, ANXA7, AP1S1, APEX1, APOA2, APRT, ARID5B, ARL6IP1, ARPC1B, ARPC2, ARPC3, ARPC5, ASF1A, ASNS, ATF3, ATF4, ATIC, ATP1A1, ATP1B1, ATP6V1E1, ATXN2, AURKA, AURKAIP1, AXIN2, BANF1, BAX, BBC3, BCLAF1, BLTP2, BLVRB, BNIP3, BOLA3, BRD2, BRD7, BRI3, BTG1, BZW2, C11orf58, C1QBP, CALD1, CALR, CALU, CANX, CARS1, CBX1, CBX4, CCDC85B, CCKBR, CCNA2, CCND1, CCNG1, CCNI, CCSAP, CCT2, CCT3, CCT4, CCT5, CCT6A, CCT7, CD24, CD2AP, CD55, CDC123, CDH1, CDK1, CDKN1C, CEBPD, CGA, CGB1, CGB2, CGB5, CGB7, CGB8, CHAC1, CHCHD10, CHMP1B, CHORDC1, CKAP5, CLIC1, CLIC3, CLMP, CLTA, CLTC, CLU, COA4, COMT, COX20, COX5A, COX6B1, COX7A2, COX8A, COXFA4, CRIP2, CRYAB, CSE1L, CSTB, CTNNAL1, CTNNB1, CTNNBL1, CTNND1, CWC15, CYB5A, CYRIB, DAB2, DACT2, DAP, DAP3, DBF4, DBI, DCXR, DDIT3, DDIT4, DDX17, DDX18, DDX46, DDX5, DEK, DESI2, DFFA, DHX9, DLG5, DLGAP5, DNAJB9, DNAJC19, DNAJC21, DNAJC3, DNAJC7, DNAJC8, DNMT1, DNMT3B, DPPA3, DSG2, DSP, DUSP5, DUT, DYNLL1, E2F8, EBPL, EEF1E1, EHD1, EI24, EIF1, EIF1AX, EIF3D, EIF4A1, EIF4E2, EIF5B, ELF3, ENAH, EPS8L1, ERH, ERVW-1, ETF1, FABP5, FADS3, FAM107B, FAM89A, FBXO22, FDPS, FKBP3, FNBP4, FNDC3A, FOS, FTL, FXR1, G3BP1, GABARAPL1, GADD45A, GADD45B, GADD45G, GADD45GIP1, GALNT2, GCC2, GCSH, GDF15, GMNN, GNAI2, GNG5, GNL3, GOLGA7, GPT2, GPX3, GREB1L, GRHL1, GRPEL1, GSK3B, GSTP1, GTF2A2, H1-1, H1-2, H1-3, H1-4, H1-5, H3-3B, H4C3, HAPSTR1, HDDC2, HDIP1, HDLBP, HELLS, HERPUD1, HINT1, HMGA1, HMGB1, HMGN1, HMOX1, HMOX2, HNRNPA1, HNRNPA2B1, HNRNPA3, HNRNPAB, HNRNPD, HNRNPF, HNRNPM, HNRNPR, HPCAL1, HSBP1, HSD17B12, HSP90AB1, HSP90B1, HSPA1A, HSPA1B, HSPA5, HSPA8, HSPB1, HSPD1, HSPE1, HTRA4, HYOU1, IER2, IER5L, IFI6, IFRD1, IFT20, IGF2, IGF2BP1, IMPA2, INSL4, IPO5, IPO7, JTB, JUP, KATNBL1, KDM1A, KHDRBS1, KIAA1217, KLF5, KRT19, KTN1, L1TD1, LAPTM4A, LCP1, LDHA, LDHB, LGALS13, LGALS3, LHB, LIMA1, LIN28A, LIN28B, LMNB1, LRRFIP1, LSM2, LSM5, LSM7, LSM8, MACIR, MACROH2A1, MAFK, MALSU1, MAOA, MAP1LC3B, MAP4K4, MAPKAP1, MARCKSL1, MBNL2, MCFD2, MCM10, MCTS1, MDFI, MDH1, MDM2, ME2, MED12L, METAP2, METTL5, MGAT1, MGST3, MIMS1, MKNK2, MLEC, MORF4L1, MPHOSPH8, MRFAP1, MRPL11, MRPL13, MRPL14, MRPL20, MRPL27, MRPL3, MRPL36, MRPL4, MRPL40, MRPL41, MRPL47, MRPL51, MRPL52, MRPS15, MRPS16, MRPS35, MRPS5, MT-ATP6, MT-ATP8, MT-CO3, MT-ND2, MT-ND3, MT-ND4L, MT-ND5, MT-ND6, MT1G, MT2A, MTA3, MYDGF, MZT2B, NAE1, NAP1L4, NASP, NDUFA12, NDUFAB1, NDUFAF2, NDUFB3, NDUFB4, NDUFB7, NDUFB8, NDUFC2, NDUFS4, NDUFS5, NDUFS6, NDUFS8, NDUFV2, NEB, NET1, NFE2L3, NFIL3, NIBAN2, NLRP2, NONO, NOP10, NPM1, NR2F2, NR6A1, NSA2, NUCKS1, NUCLEOLIN, NUDC, NUDT5, NXF1, ODC1, OLA1, OTUB2, P4HB, PA2G4, PAICS, PAIP1, PAK1IP1, PAK2, PAPOLA, PARK7, PARP1, PDAP1, PDCD5, PDIA3, PDIA6, PDLIM2, PEBP1, PEG10, PFDN4, PHB1, PHB2, PHOSPHO1, PIK3C2A, PNN, PNP, PNPLA8, POLR2I, POMP, PPA1, PPFIA1, PPIA, PPIB, PPID, PPIF, PPM1B, PPM1G, PPP1CC, PPP1R15A, PPP1R15B, PRDX1, PRDX2, PRDX5, PRKCZ, PRKDC, PRMT1, PRNP, PRPF40A, PRR9, PRRC2C, PSAT1, PSG3, PSG4, PSG9, PSIP1, PSMA1, PSMA4, PSMB1, PSMB4, PSMB5, PSMB6, PSMB7, PSMD1, PSMD12, PSMD14, PSMD4, PSMD7, PTGES3, PTMA, PTN, PTPN11, PTPRE, PYGL, QKI, RAB11FIP4, RAD23A, RANBP1, RBIS, RBM17, RBM3, RBM38, RBM8A, RBMX, RBPJ, RCN2, RCOR1, RFK, RHEB, RHOA, RHOC, RHOU, RMND1, RNMT, RPL13A, RPL22L1, RPL24, RPL29, RPL3, RPL36AL, RPL39L, RPS27L, RPS4X, RPS6KA5, RRBP1, RRP12, RTN3, RUVBL1, RUVBL2, RWDD1, RYBP, S100A10, S100A11, S100P, SAT1, SCAF11, SCAND1, SDC1, SDCBP, SEC24A, SEC63, SEL1L, SERBP1, SERPINB9, SESN2, SF3A3, SF3B6, SGK1, SGTA, SH2D4A, SHISA5, SHTN1, SKP2, SLC16A1, SLC25A5, SLC2A3, SLC38A2, SLC3A2, SLC7A5, SLC9A1, SLIRP, SMARCA2, SMC1A, SNF8, SNRPB, SNRPC, SNRPD1, SNRPD2, SNRPD3, SNRPE, SNRPF, SNRPG, SNX3, SNX5, SOCS1, SOX4, SQSTM1, SRM, SRP14, SRP9, SRPRA, SRSF3, SRSF7, SSB, SSBP1, SSR3, STAU1, STC2, STMN1, STOML2, STX10, SUB1, SUCLG1, SUGT1, SUMO2, SUPT16H, SURF4, SYDE1, TAF15, TARS1, TBC1D15, TBCA, TCAF1, TCEAL8, TES, TET1, TET2, TFAP2C, TFDP2, TFPI, THOC2, TIMCC, TIMP2, TIMP3, TIPIN, TM9SF2, TMA16, TMA7, TMEM14C, TMEM41B, TMEM54, TNFRSF1B, TNIP2, TOMM7, TOP2A, TP53BP2, TPM1, TPM3, TPR, TRAP1, TREM1, TREML2, TRIB3, TRIM33, TRIP6, TSLIG3B, TUBA1B, TUBA1C, TUBB, TXN, TXNDC17, TXNIP, TXNL4A, TXNRD1, UAP1, UBE2E3, UBE2S, UFC1, UGP2, ULK1, UPP1, UQCR10, UQCRB, UQCRFS1, UQCRH, USB1, USP10, VDAC1, VDAC3, VGLL1, VPS29, VRK1, VTI1B, WEE1, XAGE3, XPO1, XRCC5, XRCC6, YBX1, YPEL5, YWHAB, YWHAH, ZBTB10, ZC3H13, ZCRB1, ZNF114, ZNF706
Column: 41467_2021_23758_MOESM6_ESM.xlsx-DEG_STB-Supplementary_Data_3_sheet4_4; 41467_2021_23758_MOESM6_ESM.xlsx-DEG_STB-Unnamed_7
Caption: Supplementary Data 3

Genes (878): A4GALT, AACS, AASS, ABCA1, ABHD12B, ACAA2, ACOT7, ACOT8, ACSL3, ACTG1, ACVR2B, ADAM10, ADAR, ADGRL2, AEN, AFAP1, AGPAT2, AGTPBP1, AGTRAP, AK4, AKAP1, AKAP12, AKIRIN1, ALDH3A2, ALDH7A1, ALKBH7, ALPL, ANAPC16, ANKLE2, ANKRD9, ANXA6, AP2B1, APOE, APP, APPL1, AQR, ARFGEF1, ARHGAP11A, ARHGAP33, ARHGEF10, ARL16, ARL4D, ARL8A, ARPP19, ARSL, ASH2L, ASRGL1, ASS1, ASXL2, ATCAY, ATF7IP, ATG3, ATL2, ATL3, ATP11C, ATP12A, ATP6AP2, ATP6V1G1, ATXN3, B2M, B3GNT7, BAK1, BAMBI, BANF1, BARD1, BBS9, BDNF, BDP1, BFAR, BICD1, BIN1, BIRC5, BIRC6, BLOC1S1, BMP2K, BMPR1A, BRD3, BRDT, BRWD3, BSG, BST2, BTF3L4, BUB1B, C19orf25, C8orf33, CA2, CAAP1, CACNA2D1, CALB1, CAPG, CASP3, CASP8, CBFA2T2, CCDC137, CCDC169, CCDC34, CCDC90B, CCL26, CCNB1IP1, CCNF, CCPG1, CD200, CD24, CD320, CD46, CD70, CD9, CDA, CDC16, CDC42BPB, CDCA4, CDCA7L, CDKN3, CEBPZ, CECR2, CELF1, CENPA, CENPH, CENPU, CENPV, CEP135, CEP170, CEP192, CERS4, CERT1, CETN3, CHAF1A, CHCHD2, CHD1L, CHD6, CHEK2, CHST2, CHST9, CLPX, CLSTN1, CMBL, CNPY3, COL1A2, COL6A1, COMMD4, COMTD1, COX17, COX7C, CPAP, CPSF6, CPT1A, CR1L, CRABP1, CRABP2, CREBL2, CRIPTO, CRMP1, CRTAP, CSH1, CSRP2, CTBP2, CTNNBIP1, CUTA, CXADR, CXCL12, CXXC5, CYP20A1, CYP2S1, DACT1, DBN1, DCAF7, DCLK1, DCP2, DCPH1, DCTN1, DDB2, DDX39A, DDX39B, DDX43, DENR, DHCR24, DHFR, DIAPH2, DLG3, DLL3, DMD, DMKN, DMXL1, DNAJB6, DNAJC15, DND1, DNMT3A, DNMT3B, DPF1, DPH6, DPPA2, DPPA4, DPPA5, DPYSL2, DPYSL3, DSCC1, DST, DTD1, DTL, DUSP16, E2F3, ECI2, ECT2, EEF1A1, EEF1B2, EEIG2, EHMT1, EHMT2, EIF2S3, EIF3F, EIF3K, EIF4A2, EIF4E3, EIF6, ELOVL5, ENO2, EPB41L2, EPB41L5, ERLIN2, ESCO1, ESF1, F2RL1, F3, FAM133A, FAM162B, FAM32A, FAM9C, FBLN1, FBXO10, FBXO2, FERMT1, FGD4, FGF17, FGF2, FGF4, FGFR1, FGFR3, FGFR4, FILIP1, FKBP4, FLII, FLVCR1, FOXH1, FOXN3, FRAT2, FRG1, FSCN1, FUCA1, FUNDC1, FUOM, FUS, FXYD5, FZD5, G2E3, G3BP2, GABARAPL1, GABRB3, GAL, GALM, GALNT7, GARIN5A, GCHFR, GCNT2, GDF3, GFM1, GJA1, GLG1, GLOD4, GLUD1, GLUL, GMCL1, GNAI2, GNPDA1, GNPNAT1, GNPTAB, GOLIM4, GON4L, GPC4, GPM6B, GPR160, GPRC5B, GRAMD1A, GRN, GSTO1, GSTP1, GTF2I, GTF3C4, H1-10, HACD1, HAS2, HAT1, HAUS6, HCFC1R1, HDAC2, HERC2, HERC5, HES6, HJURP, HLA-A, HLA-B, HLA-C, HLTF, HMGA1, HMGCR, HMGCS1, HMGXB4, HNRNPA3, HNRNPUL1, HOMER2, HPDL, HPS3, HTT, HUS1, IBTK, ICE1, ID1, IDH1, IFI16, IFITM1, IFITM2, IGBP1, IGF2BP2, IGSF1, IL17RD, IL32, ILRUN, INO80D, IPMK, IQGAP2, IREB2, IRF2BPL, ISCA2, ISOC2, ITM2B, ITM2C, IVD, JADE2, JARID2, JMJD1C, JUN, KAT7, KCMF1, KCNK12, KCNK6, KDM4A, KDM5B, KHDC1L, KHDC3L, KIAA0232, KIAA1191, KIF1B, KIF5C, KLRG2, KMT2A, KNOP1, KRAS, KRTCAP3, LAPTM4A, LARP6, LARP7, LAS1L, LASP1, LBH, LDLR, LIM2, LIN28A, LITAF, LPIN1, LRATD2, LRFN5, LRRC47, LSM1, LTA4H, LUZP1, LUZP4, MAD2L2, MAP1B, MARVELD3, MAT2A, MCL1, MCM4, MDN1, METTL16, MGME1, MGMT, MGST1, MID1IP1, MKRN1, MLEC, MND1, MPC2, MPHOSPH9, MPV17L2, MRPL16, MRPL17, MRPL28, MRPL42, MRPL57, MRPS2, MRPS30, MRS2, MSH2, MSH6, MSMO1, MSN, MSTO1, MT1E, MT1F, MT1G, MT1H, MT1X, MT2A, MTA3, MTCH1, MTF2, MTHFD1, MTMR9, MTOR, MTRFR, MX1, MXI1, MYBL2, MYL6B, MYSM1, N4BP2, NAF1, NAMPT, NANOG, NBAS, NCAPD3, NCAPG2, NCBP2, NCBP2AS2, NCOR1, NDUFB10, NDUFB7, NDUFV1, NEB, NEFH, NEFL, NEFM, NES, NETO2, NF2, NFATC2IP, NFE2L1, NIP7, NIPSNAP1, NIT2, NLN, NLRP7, NMI, NMRK2, NOC2L, NODAL, NPW, NQO2, NRBP1, NRBP2, NREP, NSA2, NSL1, NT5C, NTPCR, NUAK1, NUCB1, NUDCD1, NUDT1, NUDT15, NUDT4, NUP54, OAT, OAZ2, OLFML3, OOEP, ORAI1, ORC6, OSBPL8, PAFAH1B3, PARG, PARN, PARP11, PBX1, PBX3, PCGF2, PCGF6, PCMTD2, PCNP, PDCL, PDCL3, PDGFA, PDHB, PDLIM1, PDPN, PELI1, PFDN5, PFKL, PFN1, PGD, PGM2L1, PHAX, PHB1, PHC1, PHLDA1, PIAS2, PIF1, PIH1D1, PIM1, PIM2, PIN1, PIN4, PINK1, PLAAT3, PLCG2, PLEKHA5, PLEKHH3, PLEKHJ1, PLIN3, PLK1, PLPP1, PLPP2, PMAIP1, PNRC2, PODXL, POLR2C, POLR3G, POU5F1, PPAT, PPDPF, PPHLN1, PPIA, PPIC, PPIL4, PPP1R14A, PPP1R35, PPP1R3B, PRAP1, PRDM14, PRDX1, PRDX4, PRIM1, PRKX, PRMT2, PRPS1, PRPS2, PRPSAP1, PRR13, PRR14L, PRRC2A, PRXL2A, PSMD8, PSRC1, PTAR1, PTCD3, PTCH1, PTGR1, PTMS, PTPN12, PTPN2, PTPRZ1, PWWP2A, PXDN, PYCARD, PYCR1, PYM1, PYY, QDPR, QPRT, RAB13, RAB3B, RABAC1, RABGGTB, RAC3, RAD17, RAD50, RALGPS2, RANBP2, RAP2B, RASD1, RASGEF1A, RASGRP2, RASL11B, RBM46, RBP1, RBPMS2, RCC2, RDH11, RESF1, REST, REXO4, RFC2, RGCC, RGS10, RIF1, RLIM, RMND5B, RNASEH2A, RNASET2, RND2, RNF115, RNF125, RNF138, RNF187, RNF213, RNF8, RNPS1, RPAIN, RPL10A, RPL11, RPL14, RPL19, RPL22, RPL26, RPL28, RPL3, RPL30, RPL35A, RPL36A, RPL37, RPL39, RPL7A, RPL7L1, RPL8, RPP25, RPP38, RPRM, RPS10, RPS14, RPS15, RPS17, RPS18, RPS21, RPS23, RPS24, RPS25, RPS27, RPS27A, RPS3, RPS5, RPS9, RPUSD3, RRAS2, RRP1B, RSF1, SACS, SALL4, SAMHD1, SAP18, SAT2, SCAMP1, SCARA5, SCGB3A2, SCNN1A, SCRN1, SEC63, SEMA6A, SENP2, SEPHS1, SEPHS2, SERINC5, SERPINE2, SERPINH1, SESN3, SET, SETX, SF3B3, SFRP2, SH3BGRL, SHPRH, SIGIRR, SIRT1, SKA3, SKIL, SLC16A10, SLC1A5, SLC25A1, SLC25A29, SLC25A36, SLC25A4, SLC25A51, SLC25A6, SLC39A10, SLC39A11, SLC4A7, SLC66A2, SLC66A3, SLC6A6, SLC6A8, SLC7A3, SLMAP, SMARCAD1, SMC6, SMIM10L2A, SNAPC3, SNRPN, SOCS4, SOX15, SOX2, SOX4, SPARC, SPC25, SPECC1, SPP1, SPRY2, SPSB2, SPTAN1, SPTBN1, SPTLC2, SRPK2, SSNA1, SSRP1, ST6GAL1, STAT3, STOM, STRBP, STX16, SUCLA2, SUGP2, SUMF2, SURF6, SUSD2, SYCP3, SYT1, TAF10, TAF6, TAF7, TBC1D1, TBC1D23, TBCB, TCEA1, TCF3, TCP1, TEAD4, TECR, TERF1, TGS1, THOC2, THY1, TIMM50, TIPRL, TJP2, TLK2, TMEM141, TMEM160, TMEM170A, TMEM183A, TMPO, TMX4, TNFSF9, TNNT1, TNRC6A, TNRC6B, TOB1, TOP2B, TOPORS, TOR3A, TPI1, TPM3, TPST2, TRIM26, TRIM28, TRIM44, TRIM60, TRIM61, TRIM71, TRIML2, TRMT10C, TSFM, TSLIG1, TSPAN18, TSR2, TSTD1, TTC19, TTF2, TTYH1, TUBA1A, TUBB1, TUBB2A, TUBB2B, TUBB4A, TXN, TXNDC12, UACA, UBE2C, UBE2T, UBL5, UBR4, UBXN1, UCHL1, UGCG, UGP2, UNC5B, UNG, UPF3A, UPP1, UQCC3, UROD, USO1, USP28, USP32, USP44, USP7, USP9X, UTF1, VASH2, VAT1, VCAN, VDAC2, VENTX, VIM, VPS13A, VPS25, VRK1, VSIG10, VSNL1, WARS1, WDHD1, WDR11, WDR12, WNK3, YEATS4, YIF1B, YIPF4, ZC3HAV1, ZFP36L2, ZFP42, ZFP57, ZFYVE9, ZGRF1, ZIC2, ZMYM1, ZMYM2, ZMYM4, ZNF106, ZNF121, ZNF138, ZNF146, ZNF195, ZNF208, ZNF217, ZNF22, ZNF273, ZNF281, ZNF296, ZNF318, ZNF398, ZNF43, ZNF462, ZNF483, ZNF486, ZNF492, ZNF578, ZNF581, ZNF589, ZNF608, ZNF644, ZNF649, ZNF675, ZNF676, ZNF680, ZNF682, ZNF716, ZNF721, ZNF728, ZNF729, ZNF766, ZNF770, ZNF791, ZNF850, ZNF880, ZNF90, ZNF98, ZNHIT6, ZSCAN10, ZSCAN2, ZSWIM7, ZYG11A, ZYX
Column: 41467_2021_23758_MOESM5_ESM.xlsx-Epiblast-Supplementary_Data_2_sheet1_4
Caption: embryo proper (cluster 1, 166 cells), the hypoblast, precursor of the yolk sac (cluster **2**)  Supplementary Data 2

Genes (1108): A4GALT, AACS, AASS, ABCA1, ABHD12B, ACAA2, ACOT7, ACOT8, ACSL3, ACTG1, ACVR2B, ADAM10, ADAR, ADGRL2, ADH5, ADISSP, AEN, AFAP1, AFG3L2, AGL, AGPAT2, AGTPBP1, AGTRAP, AK4, AKAP1, AKAP12, AKIRIN1, ALDH3A2, ALDH7A1, ALKBH7, ALPL, ANAPC16, ANKLE2, ANKRD9, ANP32E, ANXA6, AP2B1, APEX1, APOE, APP, APPL1, APRT, AQR, ARFGEF1, ARHGAP11A, ARHGAP33, ARHGEF10, ARL16, ARL2, ARL4D, ARL6IP4, ARL8A, ARPP19, ARSL, ASCC3, ASH2L, ASPM, ASRGL1, ASS1, ASXL2, ATCAY, ATF7IP, ATG3, ATL2, ATL3, ATP11C, ATP12A, ATP6AP2, ATP6V1G1, ATRX, ATXN3, B2M, B3GNT7, B4GALT4, BAK1, BAMBI, BANF1, BARD1, BAX, BAZ1B, BBS9, BDNF, BDP1, BFAR, BICD1, BIN1, BIRC5, BIRC6, BLOC1S1, BLOC1S2, BMP2K, BMPR1A, BOD1L1, BPTF, BRD3, BRD7, BRDT, BRWD3, BSG, BST2, BTF3L4, BUB1, BUB1B, C11orf58, C19orf25, C1QBP, C8orf33, CA2, CAAP1, CACNA2D1, CALB1, CALM2, CAPG, CASP3, CASP8, CBFA2T2, CBX1, CCDC137, CCDC169, CCDC34, CCDC90B, CCL26, CCNA2, CCNB1IP1, CCND1, CCNF, CCNG1, CCPG1, CCT3, CCT4, CD200, CD24, CD2AP, CD320, CD46, CD70, CD81, CD9, CDA, CDC16, CDC42BPB, CDCA4, CDCA7L, CDK1, CDK4, CDKN3, CEBPZ, CECR2, CELF1, CENPA, CENPF, CENPH, CENPU, CENPV, CEP135, CEP170, CEP192, CERS4, CERT1, CETN3, CHAF1A, CHCHD2, CHCHD3, CHD1L, CHD4, CHD6, CHEK2, CHST2, CHST9, CIAO2B, CKAP2, CLNS1A, CLPX, CLSTN1, CMBL, CNIH4, CNN3, CNPY3, COL1A2, COL6A1, COMMD4, COMMD6, COMTD1, COX17, COX7C, COXFA4, CPAP, CPSF6, CPT1A, CR1L, CRABP1, CRABP2, CREBL2, CRIPTO, CRMP1, CRTAP, CSH1, CSRP2, CTBP2, CTNNBIP1, CUTA, CXADR, CXCL12, CXXC5, CYP20A1, CYP2S1, DACT1, DBN1, DCAF7, DCLK1, DCP2, DCPH1, DCTN1, DCTPP1, DCUN1D5, DDB2, DDX18, DDX39A, DDX39B, DDX43, DENR, DFFA, DGUOK, DHCR24, DHFR, DIAPH2, DLG3, DLGAP5, DLL3, DMD, DMKN, DMXL1, DNAJB6, DNAJC15, DNAJC19, DND1, DNMT3A, DNMT3B, DPF1, DPH6, DPPA2, DPPA3, DPPA4, DPPA5, DPYSL2, DPYSL3, DSCC1, DST, DTD1, DTL, DUSP16, DUT, DYNC1H1, DYNC1LI1, DYNLL1, E2F3, EBPL, ECI2, ECT2, EEF1A1, EEF1B2, EEIG2, EHMT1, EHMT2, EID1, EIF2AK4, EIF2S3, EIF3F, EIF3K, EIF4A2, EIF4E3, EIF6, ELAVL1, ELOVL5, ENO2, EPB41L2, EPB41L5, EPCAM, ERH, ERLIN2, ERP29, ERVH48-1, ESCO1, ESF1, EXOSC7, F2RL1, F3, FABP5, FAM133A, FAM162B, FAM32A, FAM9C, FBLN1, FBXO2, FDFT1, FERMT1, FGD4, FGF17, FGF2, FGF4, FGFR1, FGFR3, FGFR4, FILIP1, FKBP4, FLII, FLVCR1, FOXH1, FOXN3, FRAT2, FRG1, FSCN1, FUCA1, FUNDC1, FUOM, FUS, FXR1, FXYD5, FZD5, G2E3, G3BP1, G3BP2, GABARAPL1, GABRB3, GAL, GALM, GALNT7, GARIN5A, GCHFR, GCNT2, GDF3, GEMIN6, GFM1, GJA1, GLDC, GLG1, GLOD4, GLUD1, GLUL, GMCL1, GNAI2, GNPDA1, GNPNAT1, GNPTAB, GOLIM4, GON4L, GOT2, GPC4, GPM6B, GPN3, GPR160, GPRC5B, GRAMD1A, GRN, GRSF1, GSTO1, GSTP1, GTF2I, GTF3C1, GTF3C4, GTSE1, H1-10, H1-3, H4C3, HACD1, HAS2, HAT1, HAUS6, HCFC1R1, HDAC2, HELLS, HERC2, HERC5, HES6, HINT1, HJURP, HLA-A, HLA-B, HLA-C, HLTF, HMGA1, HMGB1, HMGB2, HMGB3, HMGCR, HMGCS1, HMGN3, HMGXB4, HMMR, HNRNPA1, HNRNPA3, HNRNPD, HNRNPF, HNRNPUL1, HOMER2, HPDL, HPS3, HSBP1, HSD17B12, HSPA4, HSPD1, HTT, HUS1, HUWE1, IBTK, ICE1, ID1, IDH1, IFI16, IFITM1, IFITM2, IFITM3, IGBP1, IGF2BP2, IGSF1, IL17RD, IL32, ILF3, ILRUN, IMP3, INO80D, IPMK, IQGAP2, IREB2, IRF2BPL, ISCA2, ISOC2, ITGA6, ITM2B, ITM2C, IVD, JADE2, JARID2, JMJD1C, JUN, KAT7, KCMF1, KCNK12, KCNK6, KDM4A, KDM5B, KHDC1L, KHDC3L, KIAA0232, KIAA1191, KIF1B, KIF5C, KLHL23, KLRG2, KMT2A, KNOP1, KNSTRN, KRAS, KRTCAP3, L1TD1, LAMC1, LAPTM4A, LAPTM4B, LARP1, LARP6, LARP7, LAS1L, LASP1, LBH, LBR, LDLR, LIM2, LIN28A, LITAF, LPIN1, LRATD2, LRFN5, LRRC47, LSM1, LSM6, LTA4H, LUZP1, LUZP4, LYAR, MACF1, MAD2L1, MAD2L2, MAP1B, MAP4, MARCKSL1, MARVELD3, MAT2A, MCL1, MCM3, MCM4, MDK, MDN1, METTL16, METTL5, MGME1, MGMT, MGST1, MID1IP1, MIS18A, MIS18BP1, MKI67, MKKS, MKRN1, MLEC, MND1, MORF4L1, MPC2, MPHOSPH9, MPST, MPV17L2, MRFAP1, MRPL11, MRPL16, MRPL17, MRPL18, MRPL28, MRPL3, MRPL41, MRPL57, MRPS2, MRPS23, MRPS26, MRPS30, MRPS5, MRS2, MSH2, MSH6, MSMO1, MSN, MSTO1, MT-ND6, MT1E, MT1F, MT1G, MT1H, MT1X, MT2A, MTA3, MTCH1, MTDH, MTF2, MTHFD1, MTMR9, MTOR, MTRFR, MX1, MXI1, MYBL2, MYH10, MYL6B, MYSM1, MZT2A, N4BP2, NAF1, NAMPT, NANOG, NAP1L1, NBAS, NCAPD3, NCAPG2, NCBP2, NCBP2AS2, NCOR1, NDUFA8, NDUFAB1, NDUFB10, NDUFB7, NDUFS5, NDUFS6, NDUFV1, NEB, NEDD8, NEFH, NEFL, NEFM, NES, NETO2, NF2, NFATC2IP, NFE2L1, NHP2, NIFK, NIP7, NIPSNAP1, NIT2, NKAP, NLN, NLRP2, NLRP7, NME4, NMI, NMRK2, NOC2L, NODAL, NONO, NPM3, NPW, NQO2, NRBP1, NRBP2, NREP, NSA2, NSD1, NSL1, NT5C, NTPCR, NUAK1, NUCB1, NUCKS1, NUDC, NUDCD1, NUDT1, NUDT15, NUDT4, NUP54, NUSAP1, OAT, OAZ2, OLFML3, OOEP, ORAI1, ORC6, OSBPL8, PAFAH1B3, PAK2, PARG, PARN, PARP1, PBX1, PBX3, PCGF2, PCGF6, PCMT1, PCMTD2, PCNP, PDCL, PDCL3, PDGFA, PDHA1, PDHB, PDLIM1, PDPN, PELI1, PFDN5, PFKL, PFN1, PGD, PGM2L1, PHAX, PHB1, PHB2, PHC1, PHF3, PHLDA1, PIAS2, PIF1, PIH1D1, PIM1, PIM2, PIN1, PIN4, PINK1, PLAAT3, PLCG2, PLEKHA5, PLEKHH3, PLEKHJ1, PLIN3, PLK1, PLPP1, PLPP2, PMAIP1, PNISR, PNPT1, PNRC2, PODXL, POLR2C, POLR2I, POLR2J3, POLR3G, POLR3K, POU5F1, PPAT, PPDPF, PPHLN1, PPIA, PPIC, PPIL4, PPM1G, PPP1CC, PPP1R14A, PPP1R35, PPP1R3B, PRAP1, PRDM14, PRDX1, PRDX3, PRDX4, PRIM1, PRKDC, PRKX, PRMT1, PRMT2, PRPF8, PRPS1, PRPS2, PRPSAP1, PRR13, PRR14L, PRRC2A, PRRC2B, PRXL2A, PSIP1, PSMD8, PSRC1, PTAR1, PTCD3, PTCH1, PTGR1, PTMA, PTMS, PTPN12, PTPN2, PTPRZ1, PTTG1, PWWP2A, PXDN, PYCARD, PYCR1, PYM1, PYY, QDPR, QPRT, RAB13, RAB3B, RABAC1, RABGGTB, RAC3, RAD17, RAD50, RALGPS2, RANBP2, RAP2B, RASD1, RASGEF1A, RASGRP2, RASL11B, RBBP4, RBM17, RBM46, RBMX, RBP1, RBPJ, RBPMS, RBPMS2, RCC2, RDH11, RESF1, REST, REXO4, RFC2, RGCC, RGS10, RIF1, RLIM, RMND5B, RNASEH2A, RNASET2, RND2, RNF115, RNF125, RNF138, RNF187, RNF213, RNF8, RNPS1, RPA3, RPAIN, RPL10, RPL10A, RPL11, RPL14, RPL19, RPL22, RPL24, RPL26, RPL26L1, RPL28, RPL29, RPL3, RPL30, RPL35A, RPL36A, RPL36AL, RPL37, RPL39, RPL7A, RPL7L1, RPL8, RPP25, RPP38, RPRM, RPS10, RPS14, RPS15, RPS17, RPS18, RPS21, RPS23, RPS24, RPS25, RPS27, RPS27A, RPS3, RPS4X, RPS5, RPS9, RPSA, RPUSD3, RRAS2, RRP1B, RSF1, RUVBL1, S100A10, SACS, SALL4, SAMHD1, SAP18, SARAF, SAT2, SCAMP1, SCARA5, SCGB3A2, SCNN1A, SCRN1, SDCCAG8, SEC63, SEMA6A, SENP2, SEPHS1, SEPHS2, SERBP1, SERINC5, SERPINE2, SERPINH1, SESN3, SET, SETX, SF3B3, SFRP2, SFT2D1, SH3BGRL, SHISA5, SHPRH, SIGIRR, SIRT1, SKA3, SKIL, SLBP, SLC16A10, SLC1A5, SLC25A1, SLC25A29, SLC25A36, SLC25A4, SLC25A5, SLC25A6, SLC39A1, SLC39A10, SLC4A7, SLC66A2, SLC66A3, SLC6A6, SLC6A8, SLC7A3, SLIRP, SLMAP, SMARCAD1, SMARCC1, SMARCD1, SMC1A, SMC3, SMC6, SMIM10L2A, SNAPC3, SNF8, SNRPC, SNRPD1, SNRPD3, SNRPF, SNRPN, SOCS4, SOX15, SOX2, SOX4, SPARC, SPC25, SPECC1, SPP1, SPRY2, SPSB2, SPTAN1, SPTBN1, SPTLC2, SRI, SRPK2, SRRM2, SRSF10, SRSF7, SSB, SSNA1, SSRP1, ST6GAL1, STAT3, STMN1, STOM, STRBP, STX16, SUCLA2, SUGP2, SUMF2, SUMO1, SUMO2, SURF6, SUSD2, SYCP3, SYT1, TAF10, TAF6, TAF7, TAGLN2, TBC1D1, TBC1D23, TBCB, TCEA1, TCEAL4, TCF3, TCOF1, TCP1, TEAD4, TECR, TERF1, TET1, TGS1, THOC2, THY1, TIMM13, TIMM50, TIPRL, TJP2, TLK2, TMEM141, TMEM14B, TMEM160, TMEM165, TMEM170A, TMEM183A, TMPO, TMSB10, TMSB4X, TMX4, TNFSF9, TNNT1, TNRC6A, TNRC6B, TOB1, TOMM22, TOMM40, TOMM7, TOP2A, TOP2B, TOPORS, TOR3A, TPI1, TPM2, TPM3, TPST2, TPX2, TRIM26, TRIM28, TRIM44, TRIM60, TRIM61, TRIM71, TRIML2, TRMT10C, TSFM, TSLIG1, TSPAN18, TSR2, TSTD1, TTC19, TTF2, TTYH1, TUBA1A, TUBA1C, TUBB, TUBB2A, TUBB2B, TUBB4A, TXN, TXNDC12, TXNDC17, U2SURP, UACA, UBAC1, UBE2C, UBE2S, UBE2T, UBL5, UBR4, UBXN1, UBXN4, UCHL1, UGCG, UGP2, UNC5B, UNG, UPF3A, UPP1, UQCC2, UQCC3, UQCRH, UROD, USO1, USP28, USP32, USP44, USP7, USP9X, UTF1, VASH2, VAT1, VCAN, VDAC2, VENTX, VIM, VPS13A, VPS25, VRK1, VSIG10, VSNL1, WARS1, WDHD1, WDR11, WDR12, WNK3, YBX1, YBX3, YEATS4, YIF1B, YIPF4, YWHAH, ZC3HAV1, ZFP36L2, ZFP42, ZFP57, ZFYVE9, ZGRF1, ZIC2, ZMYM1, ZMYM2, ZMYM4, ZNF106, ZNF121, ZNF138, ZNF146, ZNF195, ZNF208, ZNF217, ZNF22, ZNF273, ZNF281, ZNF296, ZNF318, ZNF398, ZNF43, ZNF462, ZNF483, ZNF486, ZNF492, ZNF578, ZNF581, ZNF589, ZNF608, ZNF644, ZNF649, ZNF675, ZNF676, ZNF680, ZNF682, ZNF716, ZNF721, ZNF728, ZNF729, ZNF766, ZNF770, ZNF791, ZNF850, ZNF880, ZNF90, ZNF98, ZNHIT6, ZSCAN10, ZSCAN2, ZSWIM7, ZYG11A, ZYX
Column: 41467_2021_23758_MOESM5_ESM.xlsx-Epiblast-Unnamed_7
Caption: embryo proper (cluster 1, 166 cells), the hypoblast, precursor of the yolk sac (cluster **2**)  Supplementary Data 2

Genes (556): ABCC4, ACADM, ACTB, ADARB1, ADD3, AFF4, AGGF1, AGPAT1, AGRN, AHNAK, AIDA, AK2, AKAP1, AKR1A1, ALCAM, ALDH16A1, ALDH1A1, ALDH2, AMOT, AMOTL1, ANGPT1, ANKRD12, ANPEP, ANXA3, AP1S2, APC, APELA, APIP, APOA1, APOA2, APOA4, APOB, APOC1, APOC3, AQP3, ARHGAP12, ARHGAP21, ARHGAP5, ARID2, ARL2BP, ARL3, ARMC1, ASH2L, ASPH, ATE1, ATP11A, ATXN10, BACE1, BCL2L1, BCL7C, BEX1, BEX5, BIRC2, BLOC1S6, BLTP3B, BMP2, BMP6, BMPR2, BPNT2, BRCA1, BRCA2, BTG2, C12orf75, C17orf75, C19orf33, CA4, CACHD1, CADM1, CALM3, CAMK2D, CAMTA1, CAPNS1, CASK, CCDC117, CCDC141, CCDC25, CCM2, CCNI, CD109, CD99, CDC27, CDH2, CDH8, CDK12, CDK16, CDK6, CDR2, CDX2, CEACAM6, CELA3B, CEP295, CEP350, CEP55, CEP78, CER1, CERS2, CERS6, CFDP1, CFLAR, CGN, CHD9, CHDH, CHI3L2, CHST3, CKAP2L, CKAP4, CKB, CLCN5, CLDN19, CLIC1, CMTM7, COL18A1, COL27A1, COL4A1, COL4A2, CORO2A, COX6C, CPN1, CRYBA4, CSPP1, CST1, CST3, CST4, CTBP1, CTSB, CTSE, CUBN, CUL5, CXCR4, DDAH2, DDHD1, DENND10, DENND2B, DENND2C, DGAT1, DGKD, DIAPH3, DICER1, DIPK1B, DLAT, DLC1, DNAH14, DNAJC13, DNAJC22, DNAJC25, DPP4, DSE, DUSP4, DUSP6, DYNLRB1, DYNLT3, EDA, EEA1, EGFLAM, EGLN3, EHBP1, EIF1B, EIF4EBP2, EIF4G3, ELL2, EML4, EMP2, ENC1, ENPP1, EPB41L1, EPSTI1, ERBB4, ERF, ERGIC1, EXOC5, EXT1, FAM114A1, FAM151A, FAM169A, FAM177A1, FANCA, FAR1, FARP1, FASN, FBXO17, FBXO21, FBXO34, FBXO5, FCER1G, FERMT2, FEZ2, FGB, FGFR2, FKBP11, FLNA, FLNB, FLOT1, FLRT3, FLYWCH2, FN1, FNDC3B, FNDC4, FNIP2, FOXA2, FOXM1, FRAS1, FRMD6, FRZB, FST, FXYD4, FZD4, FZD7, GALNT10, GAMT, GASK1B, GATA4, GATA6, GATM, GCNT3, GGA2, GJB1, GJD3, GLIPR2, GLRX, GMFB, GNA13, GNG2, GOLGA4, GPC3, GPC6, GPRC5C, GPX2, GSN, GSTA2, GSTZ1, GTSF1, GYPC, H1-0, HADHA, HBE1, HELZ, HIC1, HLTF, HNF1B, HNF4A, HOOK3, HP1BP3, HPGD, HSPG2, IAH1, IER5, IGF1, IGFBP6, IHH, IL6R, IL6ST, INPP5F, ITGB5, ITIH5, JAK1, JMY, KCNJ16, KCTD6, KHSRP, KIT, KLF5, KLF6, KLHL5, KMT2E, KPNA3, KRAS, LAMTOR2, LEFTY1, LEFTY2, LGALS1, LGALS2, LGR5, LHFPL2, LIFR, LLGL2, LPGAT1, LPP, LRCH1, LRIG3, LRP6, LYPD6B, MAEL, MAGEA11, MAGEB2, MAGED2, MAP2K4, MAP3K2, MAPK1, MARCKS, MCC, MCU, MDM4, MED13L, MEST, METTL9, MFGE8, MFHAS1, MGST2, MICU1, MLXIP, MMD, MOCS2, MPC1, MSRB2, MTTP, MYADM, MYH9, MYL3, MYL4, MYL6, MYO9A, MYOF, NDFIP1, NDUFA11, NDUFB6, NEK2, NF1, NHERF1, NHSL3, NICOL1, NID1, NID2, NIPAL1, NIPBL, NKTR, NPC2, NPNT, NQO1, NRGN, NTS, NXN, OCLN, OTUD6A, OTX2, P3H1, P3H2, P4HA1, PA2G4, PANK3, PAPSS1, PARD6B, PCBD1, PCDH7, PCSK1N, PCYOX1, PCYT2, PDE5A, PDGFRA, PDLIM5, PDS5A, PELI2, PET117, PGLS, PHACTR2, PHACTR4, PHIP, PIAS1, PIK3R5, PIKFYVE, PITX2, PJA2, PKDCC, PKP2, PLCE1, PLEKHA4, PLOD1, PODXL, POGZ, PPFIBP2, PPP2R5A, PPP6R2, PRCP, PRKAB2, PRKCI, PROCR, PROM1, PRTG, PSAP, PSME4, PTPN9, PTPRA, PVR, PYGB, R3HDM2, RAB15, RAB3IP, RAP1A, RBM6, RBMX2, RCBTB1, REEP6, RFK, RGS5, RHOBTB3, RHOF, RNASE1, RNASEH2B, RNF19A, RNF216, ROBO1, RPA2, RPL34, RPL39L, RPS28, RRAD, RRAS, RSPO3, RSRP1, RTF1, RTN4, RUFY3, RYK, S100A1, S100A13, S100A14, S100A16, S100A4, S100A6, S100PBP, SACM1L, SALL1, SAV1, SCD, SCOC, SDHC, SEC23A, SEMA6A, SENP5, SENP6, SERPINB1, SERPINB6, SETD2, SFRP1, SGTB, SH3BGRL3, SH3D19, SH3PXD2A, SH3RF1, SHOC2, SIPA1L2, SIRAL2, SKA1, SKA2, SKIC3, SLC16A11, SLC25A24, SLC25A44, SLC25A52, SLC35A3, SLC39A14, SLC39A4, SLC44A1, SLC4A8, SLC7A7, SLC7A8, SLC9D1, SLCO2A1, SLK, SMAD4, SMAD5, SMARCA1, SMC4, SMC5, SMG1, SMIM12, SNX24, SNX6, SNX7, SOCS2, SON, SOX17, SP5, SP8, SPATS2, SPATS2L, SPDL1, SPRED1, SPRING1, SPTSSA, SRGAP1, SSBP3, SSX2IP, STAU2, STRN3, STX3, STXBP6, SYAP1, SYNE3, SYT13, TAF1, TAOK1, TAOK3, TASOR, TBC1D12, TBL1XR1, TCF7L1, TDRD7, TFPI, TIMM17B, TLCD4, TLN2, TMC7, TMCO1, TMED8, TMEM123, TMEM135, TMEM245, TMEM37, TMEM41B, TMEM64, TMEM65, TMEM88, TMEM9, TMEM92, TNIK, TNNI3, TPGS2, TRABD2B, TRAK2, TRAPPC1, TRDN, TSPAN13, TSPAN14, TSPAN3, TTC3, TTC39B, TTN, TTR, TULP4, TXNIP, TXNRD1, UBAP2, UBASH3B, UBR2, UBXN2A, UGDH, USP22, UTRN, UXT, VANGL1, VCF2, VCX3B, VIL1, WASF3, WDR72, WDR82, WWC2, XPR1, YARS1, YTHDF1, ZCCHC24, ZDHHC9, ZHX1, ZNF221, ZNF451, ZNF652
Column: 41467_2021_23758_MOESM5_ESM.xlsx-Hypoblast-Supplementary_Data_2_sheet2_4
Caption: embryo proper (cluster 1, 166 cells), the hypoblast, precursor of the yolk sac (cluster **2**)  Supplementary Data 2

Paper: PMC8211662 (part 1 of 2)
